Paper: PMC12752939
Gene lists read by software from the paper's tables and supplementary files (Rummagene). Names were converted to human gene symbols, whatever the organism studied; row order is not kept.

Column: pone.0339034.s003.pdf-11-S13
Genes (10): RPS23, RPS16, RPS15, RPS25, RPS18, RPS19, RPS20, RPS24, RPS17, RPS21

Column: pone.0339034.s003.pdf-13-S16
Genes (8): RPS23, RPS21, RPS24, RPS19, RPS20, RPS18, RPS17, RPS25

Column: pone.0339034.s003.pdf-15-S16
Genes (9): DNASE1L3, RPS21, RPS17, RPS20, RPS19, RPS18, RPS24, RPS25, RPS23
